Paper: PMC4424146
Source: Rummagene, which extracts columns of genes from supplementary tables. Genes are given as human symbols even where the study used another organism, and not in the table's order.

Column: v1.xml-Table_1-Target_genes
Genes (8): ABCA1, AKT1, KLF4, MAP3K10, MTTP, RGS16, SOCS1, TIMP3
